Paper: PMC10255281
Gene lists read by software from the paper's tables and supplementary files (Rummagene). Names were converted to human gene symbols, whatever the organism studied; row order is not kept.

Column: sensors-23-05067.nxml--Vehicle_Type; sensors-23-05067.pdf-3-Vehicle_Type
Caption: The proportions of the vehicle types in the different driving lanes are shown in **Table 3**  Proportions of vehicle types in different driving lanesC1C2C3C4C5C6
Genes (5): C4A C3 C5 C6 C2
